Source: Rummagene, which extracts columns of genes from supplementary tables. Genes are given as human symbols even where the study used another organism, and not in the table's order.

Genes (11): LAMA1, KIF1A, RPLP0, WWC1, CNTFR, DOC2B, ERC1, MYO5B, LRRC4B, SOX11, IFI27
Column: nihpp-2024.06.13.598910v1.nxml-Table_3-Target

Paper: PMC11195207
